Paper: PMC4387548
Source: Rummagene, which extracts columns of genes from supplementary tables. Genes are given as human symbols even where the study used another organism, and not in the table's order.

Column: v1.xml-Table_4-A_Differentially_expressed_proteins_involved_in_protein_ubiquination
Genes (30): DNAJB4, HLA-B, HSP90AA1, HSP90AB1, HSP90B1, HSPA1L, HSPA2, HSPA5, HSPA6, HSPA8, HSPA9, HSPD1, HSPE1, PSMA1, PSMA2, PSMA3, PSMA5, PSMA6, PSMA7, PSMB1, PSMB2, PSMB3, PSMC2, PSMD8, PSME1, PSME2, UBA1, UBE2N, USO1, USP5
